Paper: PMC11148031
Source: Rummagene, which extracts columns of genes from supplementary tables. Genes are given as human symbols even where the study used another organism, and not in the table's order.

Column: 42003_2024_6357_MOESM6_ESM.xlsx-Supplementary_Data_3-Supplementary_Data_3
Genes (40): ANXA3, ANXA5, APOE, APRT, BRI3, C1QB, C3AR1, C5AR1, CALM2, CAPG, CCL3, CD63, CD93, CSTB, CTSB, CTSD, CTSL, CTSS, CX3CR1, DHRS3, FABP5, FN1, FTH1, FTL, GAPDH, GPNMB, HEXB, ITGB5, JUN, LGALS1, LGALS3, LGMN, MS4A7, PLIN2, SDCBP, SPP1, STAB1, TGFBI, TPT1, TREM2

Column: 42003_2024_6357_MOESM6_ESM.xlsx-Supplementary_Data_3-Unnamed_1
Genes (115): ABCC3, ACP2, ACP5, ACTN1, ADGRE1, AIF1, ALDH2, ANO6, APOC1, APOE, AXL, BLVRB, BST2, C1QA, C1QB, C1QC, C4B, C6, CADM1, CANX, CCL24, CD163, CD164, CD300LD, CD302, CD38, CD44, CD5L, CD81, CDH5, CFP, CLEC1B, CLEC4F, CLEC6A, COX5A, CREG1, CSF1R, CTSB, CTSC, CTSD, CTSL, DMPK, EIF5B, FABP7, FOLR2, FRMD4B, FTL, GNGT2, GNS, GRN, HMOX1, HPGD, HSP90B1, ID3, IGF1, IL18BP, IRF7, ITGA9, ITGAL, ITM2B, ITSN1, LGALS3BP, LGMN, LILRA5, LPL, LRP1, MAF, MAFB, MAN2B1, MARCKS, MARCO, MERTK, MRC1, MSR1, MT-ATP6, MT-CO1, MT-CO2, MT-CO3, MT-ND1, MT-ND2, MT-ND4, NINJ1, NR1H3, NR2F6, PAQR9, PCOLCE2, PLTP, PRDX1, PTGS1, PTPRJ, RGL1, RGS1, RHOB, RXRA, SAT1, SCARB2, SCP2, SDC3, SELENOP, SEMA6D, SLC15A3, SLC29A1, SLC40A1, SLC7A8, SOD1, ST3GAL5, TCF7L2, TCN2, TGM2, TIMD4, TNFAIP2, TXN, VCAM1, VSIG4, WDFY3
